Source: Rummagene, which extracts columns of genes from supplementary tables. Genes are given as human symbols even where the study used another organism, and not in the table's order.

Genes (818): ABCA1 ABCA2 ABCB1 ABCC4 ACOT12 ACSL1 ACTR3B ACVR1B ADAM12 ADAMTS1 ADAMTSL1 ADCY1 ADCY7 ADCYAP1R1 ADD3 ADGRB2 ADGRB3 ADISSP ADORA1 ADPRS AFG3L2 AFMID AGAP3 AGBL3 AGPAT5 AGTPBP1 AGTR1 AHDC1 AKAP1 AKR1B1 ALDOC ALPK2 ALS2 ALX3 ANGPTL4 ANKH ANKRD13B ANKRD50 ANP32E ANTXR1 APPBP2 ARC ARHGAP28 ARHGAP5 ARMC9 ARMCX3 ARPP21 ARRB2 ARSB ASAP1 ASS1 ATP13A1 ATP13A2 ATP1A3 ATP1B1 ATP1B3 ATP2B1 ATP2B2 ATP5F1A ATP5F1B ATP5IF1 ATP5MC1 ATP5MJ AURKAIP1 B3GALT1 B4GALT2 BANF1 BID BNC2 BUB3 BZW2 C1QL1 C1orf167 CABP7 CACNG5 CADPS CALD1 CAMKV CAMSAP3 CATSPERT CBLN4 CBS CCDC124 CCDC136 CCDC14 CCDC167 CCDC68 CCSER2 CCT2 CCT5 CCT6A CCT7 CCT8 CD276 CDIN1 CDKN1B CELF4 CENPW CEP83 CFAP161 CFAP54 CGN CGREF1 CHGA CHIC2 CKB CKMT1A CKMT1B CLCN5 CLIP1 CLUH CMPK2 CNBP CNGA1 CNKSR2 CNNM1 CNR1 CNTLN CNTN1 CNTNAP2 COA4 COL16A1 COL3A1 COLEC12 COQ8A CORO2B COX6B1 CPLX1 CPNE2 CPNE8 CPVL CRABP2 CRACDL CREB5 CRISPLD1 CRISPLD2 CRLF1 CSGALNACT2 CSMD2 CSRNP3 CTSO CTTNBP2NL CYB5A CYB5R2 CYC1 CYP26A1 CYP26B1 DAAM1 DAND5 DBNDD1 DCAF16 DCBLD2 DCLK2 DDB1 DDIT4 DDX24 DEAF1 DEGS2 DENND5B DHODH DHTKD1 DIPK1A DIPK1B DISP2 DKK1 DKK2 DLG3 DLL3 DMAC1 DMTN DNAI4 DNAJC12 DNASE1 DNM1 DOC2B DPT DPYSL3 DUOX1 DUS1L DUSP10 DUSP16 DUSP4 DVL1 DYNLT5 DYSF E2F5 EBF1 EBNA1BP2 EBP ECHDC3 EDEM1 EDNRA EEF1A2 EEIG2 EFCAB6 EFEMP2 EFTUD2 EGFLAM EGLN1 EIF2AK3 EIF2B1 EIF3F EIF3K EIF3L EIF4EBP1 EIF5A ELOB ENTPD6 EPRS1 ERC2 ERI1 ERRFI1 ESPNL ESRRA ETS2 EXOC6B EXOG EXOSC5 EXPH5 EXT1 EYS FAM117A FAM13A FAM13B FAM181B FAM216A FAM240C FAM90A1 FARSA FAT4 FBL FBN1 FBXL13 FERMT2 FEZ1 FGD4 FGD6 FIMP1 FKBP4 FKBP5 FMO5 FNBP1 FOS FOXC1 FOXO3 FRMD1 FRMD4A FSD1 FUNDC2 GABRD GABRP GADD45G GADD45GIP1 GALNT6 GARIN1A GARRE1 GART GATA3 GATA4 GCN1 GDPD5 GFRA2 GFRA3 GLB1L2 GLDC GLIPR2 GLIS1 GMDS GNAO1 GNG2 GOT2 GPC3 GPD1L GPR161 GPR39 GPS1 GREB1 GRIK2 GRIP2 GRK5 GRK6 GRM8 GSE1 GTPBP3 GTPBP4 HACL2 HDDC2 HGSNAT HIP1R HIVEP2 HK1 HLX HMGA1 HMGCR HMGN3 HNRNPA1 HNRNPA1L3 HPCAL4 HS1BP3 HS3ST2 HSF1 HSP90AB1 HSPA12A HSPD1 HTR2B HUNK ID2 IER5 IER5L IFT54 IGFBP2 IGFBP3 IGFBP5 IGFBPL1 IGSF1 IGSF11 IGSF21 IPO5 IPO7 IQCN IRF2BP2 ISG20 ITGB6 ITSN1 JADE2 JDP2 JMJD4 JPH1 JUN KARS1 KAT6B KAZN KCNG1 KCNH1 KCNH5 KCNIP4 KCNMB2 KCNQ1 KDM1A KHK KIAA1755 KIDINS220 KIF16B KIF1A KIF26A KIZ KLF15 KLHDC3 KLHL17 KLHL21 KLHL32 KLHL34 KRT7 KRT80 KRT86 KRTAP5-2 LAPTM4B LARS1 LDB3 LDHB LETM1 LHFPL2 LIMCH1 LINC02798 LONP1 LPAR3 LPAR6 LPIN1 LPP LRCH1 LRP2BP LRP5 LRP8 LRRCC1 LRRN1 LRRN2 LRRTM1 LSM4 LSR LTAP1 LTBP3 LYAR LYN LYPD6 LYRM7 LZTS3 MAB21L2 MAML2 MANSC1 MAP3K13 MAP4K3 MARS2 MAST4 MBLAC2 MDH2 ME2 MECR MED24 MEF2A METAP2 METTL24 MGLL MINK1 MPP4 MPST MRPL3 MRPL42 MRPS23 MRPS26 MRPS34 MRPS7 MRTO4 MSI1 MYC MYLIP MYOZ2 MZT2B NBEAL2 NCAM2 NCLN NCOA2 NCOA3 NCOA7 NDUFAF8 NDUFB10 NDUFB11 NDUFB9 NDUFS2 NDUFS7 NDUFV1 NEDD9 NEK10 NEK11 NELFB NFIA NGFR NHP2 NIPAL1 NIPSNAP3B NKD1 NKIRAS1 NLE1 NLGN4X NNT NOC2L NOS1 NPDC1 NPRL2 NPY NR2F1 NREP NRG3 NRL NSG1 NSMF NSUN5 NT5C1A NT5C2 NTHL1 NTRK2 NUB1 NUBP2 NUDT16 NUP205 OGDHL OSBPL3 OSTM1 OTOR OTUD1 PABPC4 PACS1 PACSIN3 PAICS PANK4 PAPLN PARK7 PARL PC PCDH7 PCDHB4 PCK2 PCSK6 PDCD11 PDCD2 PDE2A PDE8B PDLIM7 PDZD2 PEAR1 PEMT PEX5 PFDN2 PFDN5 PHB1 PIK3AP1 PJA1 PKD1L1 PKD2L2 PLCB1 PLCB3 PLCXD3 PLP2 PLPP3 PLPP4 PMP22 PMVK PNP PNPT1 PODXL2 POLD2 POLR1B POLR2G POLR3D POLR3E POLR3G POLR3K POLRMT POU2AF2 POU2AF3 POU3F2 PPAT PPIA PPIF PPM1G PPP1CC PPP1R13B PPP2R1A PPP2R5B PRDM5 PRDX2 PRELID1 PRKAA2 PRKAR2A PRMT8 PRSS12 PSMA7 PTGER2 PTGES2 PTMA PTN PTPN21 PTPRB PTPRE PTPRH PTPRM PTPRR PTPRU PTTG1 PWP2 PWWP2B QARS1 RAB27B RAB2A RAB30 RAB8B RAD23A RAMP3 RAN RANBP17 RANBP3L RARB RASAL2 RASGRF2 RASSF8 RBM20 RCL1 RCOR2 REEP2 RET REV3L RGS16 RGS20 RGS3 RGS8 RHOT2 RIGI RIOK1 RIT1 RIT2 RNF144A ROBO2 ROCK2 ROR1 RORA RORB RPF2 RPL11 RPL15 RPL19 RPL22 RPL28 RPL35 RPL37 RPL37A RPL38 RPL41 RPL6 RPL8 RPLP0 RPS15 RPS16 RPS21 RPS23 RPS24 RPS25 RPS26 RPS28 RPS5 RRP1B RSAD1 RSAD2 RTL5 RUNDC3A RUVBL2 SAMD9 SARS1 SCARA3 SCG2 SCN11A SCN2A SCN5A SCUBE3 SDK1 SEL1L3 SEMA6D SERINC2 SERINC5 SERPINB1 SET SEZ6 SFRP1 SFXN4 SGIP1 SH3BP4 SH3RF1 SHMT2 SIL1 SIPA1L2 SIX3 SKIL SLC16A10 SLC16A12 SLC18A3 SLC22A1 SLC25A33 SLC25A39 SLC25A4 SLC25A5 SLC29A1 SLC29A2 SLC29A4 SLC31A2 SLC35D4 SLC37A4 SLC44A5 SLC4A8 SLC5A6 SLC6A15 SLC6A17 SLC6A6 SLC75A1 SMAD1 SMAD9 SMAGP SMARCD2 SMG6 SMPD4 SMPX SMS SNCAIP SNRNP200 SNRPA SNRPB2 SNRPE SNU13 SNX24 SNX7 SOAT1 SOCS5 SORBS2 SORL1 SOX12 SPATA7 SPATS2L SPIN1 SPRY1 SPRY2 SPTBN1 SPTBN2 SRM ST6GALNAC2 STAC STC2 STEAP3 STK10 STK32C STOML2 STON2 STRN SUMO3 SUSD5 SVEP1 SYN2 SYNPO2 SYNPR SYT2 SYT4 SYT9 SYTL4 TARBP1 TBC1D4 TBL1X TDRKH TEAD1 TERF2IP TES TESC TEX9 TFAP2B TGFB2 TGM2 THSD4 TIMM50 TJP1 TLCD3B TLE3 TLE5 TLN2 TMEM100 TMEM119 TMEM130 TMEM132C TMEM138 TMEM14A TMEM169 TMEM183A TMEM260 TMIE TMSB4X TMX4 TNC TNFAIP6 TNFRSF19 TNPO2 TNR TOMM20 TOMM70 TPI1 TPM1 TRAF7 TRIB2 TRIM17 TRIM67 TRIO TRMT112 TRMU TSC22D2 TSPAN15 TTLL12 TUB TUBA1B TUBA1C TUBB4B TWNK TXK TXNL4A TYK2 UBA52 UBAC1 UBE2G2 UBE2QL1 UBE2S UCP2 UGP2 UNC13B UNC5A UQCRC1 UQCRH VANGL1 VDAC1 VDAC2 VDAC3 VEZT VOPP1 VPS13D VPS26B VSNL1 VSTM2L WASF3 WDR3 WNK2 WNT10A WNT2B WNT3 WNT6 WRAP73 WTIP XAB2 XKR4 XPO5 XPO6 YPEL4 ZBED5 ZBTB42 ZDHHC1 ZDHHC22 ZDHHC9 ZHX2 ZMAT1 ZMIZ1 ZMYND19 ZNF121 ZNF146 ZNF385D ZNF598 ZNF692 ZNF827 ZPR1
Column: NIHMS1833565-supplement-6.xlsx-S5-1_diff_GE_by_diff-Table_S5-1_Differentially_expressed_RNAs_in_untreated_and_differentiated_human_neuroblastoma_cells_SH-SY5Y_analysis_by_treatment_RA_DMSO
Caption: introns, similar to what we found in mHippoE-2 cells and HEK293T cells (Figure 5A; **Table S5**)

Genes (820): ABCA1 ABCA2 ABCB1 ABCC4 ACOT12 ACSL1 ACTR3B ACVR1B ADAM12 ADAMTS1 ADAMTSL1 ADCY1 ADCY7 ADCYAP1R1 ADD3 ADGRB2 ADGRB3 ADISSP ADORA1 ADPRS AFG3L2 AFMID AGAP3 AGBL3 AGPAT5 AGTPBP1 AGTR1 AHDC1 AKAP1 AKR1B1 ALDOC ALPK2 ALS2 ALX3 ANGPTL4 ANKH ANKRD13B ANKRD50 ANP32E ANTXR1 APPBP2 ARC ARHGAP28 ARHGAP5 ARMC9 ARMCX3 ARPP21 ARRB2 ARSB ASAP1 ASS1 ATP13A1 ATP13A2 ATP1A3 ATP1B1 ATP1B3 ATP2B1 ATP2B2 ATP5F1A ATP5F1B ATP5IF1 ATP5MC1 ATP5MJ AURKAIP1 B3GALT1 B4GALT2 BANF1 BID BNC2 BUB3 BZW2 C1QL1 C1orf167 CABP7 CACNG5 CADPS CALD1 CAMKV CAMSAP3 CATSPERT CBLN4 CBS CCDC124 CCDC136 CCDC14 CCDC167 CCDC68 CCSER2 CCT2 CCT5 CCT6A CCT7 CCT8 CD276 CDIN1 CDKN1B CELF4 CENPW CEP83 CFAP161 CFAP54 CGN CGREF1 CHGA CHIC2 CKB CKMT1A CKMT1B CLCN5 CLIP1 CLUH CMPK2 CNBP CNGA1 CNKSR2 CNNM1 CNR1 CNTLN CNTN1 CNTNAP2 COA4 COL16A1 COL3A1 COLEC12 COQ8A CORO2B COX6B1 CPLX1 CPNE2 CPNE8 CPVL CRABP2 CRACDL CREB5 CRISPLD1 CRISPLD2 CRLF1 CSGALNACT2 CSMD2 CSRNP3 CTSO CTTNBP2NL CYB5A CYB5R2 CYC1 CYP26A1 CYP26B1 DAAM1 DAND5 DBNDD1 DCAF16 DCBLD2 DCLK2 DDB1 DDIT4 DDX24 DEAF1 DEGS2 DENND5B DHODH DHTKD1 DIPK1A DIPK1B DISP2 DKK1 DKK2 DLG3 DLL3 DMAC1 DMTN DNAI4 DNAJC12 DNASE1 DNM1 DOC2B DPT DPYSL3 DUOX1 DUS1L DUSP10 DUSP16 DUSP4 DVL1 DYNLT5 DYSF E2F5 EBF1 EBNA1BP2 EBP ECHDC3 EDEM1 EDNRA EEF1A2 EEIG2 EFCAB6 EFEMP2 EFTUD2 EGFLAM EGLN1 EIF2AK3 EIF2B1 EIF3F EIF3K EIF3L EIF4EBP1 EIF5A ELOB ENTPD6 EPRS1 ERC2 ERI1 ERRFI1 ESPNL ESRRA ETS2 EXOC6B EXOG EXOSC5 EXPH5 EXT1 EYS FAM117A FAM13A FAM13B FAM181B FAM216A FAM240C FAM90A1 FARSA FAT4 FBL FBN1 FBXL13 FERMT2 FEZ1 FGD4 FGD6 FIMP1 FKBP4 FKBP5 FMO5 FNBP1 FOS FOXC1 FOXO3 FRMD1 FRMD4A FSD1 FUNDC2 GABRD GABRP GADD45G GADD45GIP1 GALNT6 GARIN1A GARRE1 GART GATA3 GATA4 GCN1 GDPD5 GFRA2 GFRA3 GLB1L2 GLDC GLIPR2 GLIS1 GMDS GNAO1 GNG2 GOT2 GPC3 GPD1L GPR161 GPR39 GPS1 GREB1 GRIK2 GRIP2 GRK5 GRK6 GRM8 GSE1 GTPBP3 GTPBP4 HACL2 HDDC2 HGSNAT HIP1R HIVEP2 HK1 HLX HMGA1 HMGCR HMGN3 HNRNPA1 HNRNPA1L3 HPCAL4 HS1BP3 HS3ST2 HSF1 HSP90AB1 HSPA12A HSPD1 HTR2B HUNK ID2 IER5 IER5L IFT54 IGFBP2 IGFBP3 IGFBP5 IGFBPL1 IGSF1 IGSF11 IGSF21 IPO5 IPO7 IQCN IRF2BP2 ISG20 ITGB6 ITSN1 JADE2 JDP2 JMJD4 JPH1 JUN KARS1 KAT6B KAZN KCNG1 KCNH1 KCNH5 KCNIP4 KCNMB2 KCNQ1 KDM1A KHK KIAA1755 KIDINS220 KIF16B KIF1A KIF26A KIZ KLF15 KLHDC3 KLHL17 KLHL21 KLHL32 KLHL34 KRT7 KRT80 KRT86 KRTAP5-2 LAPTM4B LARS1 LDB3 LDHB LETM1 LHFPL2 LIMCH1 LINC02798 LOC400499 LONP1 LPAR3 LPAR6 LPIN1 LPP LRCH1 LRP2BP LRP5 LRP8 LRRCC1 LRRN1 LRRN2 LRRTM1 LSM4 LSR LTAP1 LTBP3 LYAR LYN LYPD6 LYRM7 LZTS3 MAB21L2 MAML2 MANSC1 MAP3K13 MAP4K3 MARS2 MAST4 MBLAC2 MDH2 ME2 MECR MED24 MEF2A METAP2 METTL24 MGLL MINK1 MPP4 MPST MRPL3 MRPL42 MRPS23 MRPS26 MRPS34 MRPS7 MRTO4 MSI1 MYC MYLIP MYOZ2 MZT2B NBEAL2 NCAM2 NCLN NCOA2 NCOA3 NCOA7 NDUFAF8 NDUFB10 NDUFB11 NDUFB9 NDUFS2 NDUFS7 NDUFV1 NEDD9 NEK10 NEK11 NELFB NFIA NGFR NHP2 NIPAL1 NIPSNAP3B NKD1 NKIRAS1 NLE1 NLGN4X NNT NOC2L NOS1 NPDC1 NPRL2 NPY NR2F1 NREP NRG3 NRL NSG1 NSMF NSUN5 NT5C1A NT5C2 NTHL1 NTRK2 NUB1 NUBP2 NUDT16 NUP205 OGDHL OSBPL3 OSTM1 OTOR OTUD1 PABPC4 PACS1 PACSIN3 PAICS PALS2 PANK4 PAPLN PARK7 PARL PC PCDH7 PCDHB4 PCK2 PCSK6 PDCD11 PDCD2 PDE2A PDE8B PDLIM7 PDZD2 PEAR1 PEMT PEX5 PFDN2 PFDN5 PHB1 PIK3AP1 PJA1 PKD1L1 PKD2L2 PLCB1 PLCB3 PLCXD3 PLP2 PLPP3 PLPP4 PMP22 PMVK PNP PNPT1 PODXL2 POLD2 POLR1B POLR2G POLR3D POLR3E POLR3G POLR3K POLRMT POU2AF2 POU2AF3 POU3F2 PPAT PPIA PPIF PPM1G PPP1CC PPP1R13B PPP2R1A PPP2R5B PRDM5 PRDX2 PRELID1 PRKAA2 PRKAR2A PRMT8 PRSS12 PSMA7 PTGER2 PTGES2 PTMA PTN PTPN21 PTPRB PTPRE PTPRH PTPRM PTPRR PTPRU PTTG1 PWP2 PWWP2B QARS1 RAB27B RAB2A RAB30 RAB8B RAD23A RAMP3 RAN RANBP17 RANBP3L RARB RASAL2 RASGRF2 RASSF8 RBM20 RCL1 RCOR2 REEP2 RET REV3L RGS16 RGS20 RGS3 RGS8 RHOT2 RIGI RIOK1 RIT1 RIT2 RNF144A ROBO2 ROCK2 ROR1 RORA RORB RPF2 RPL11 RPL15 RPL19 RPL22 RPL28 RPL35 RPL37 RPL37A RPL38 RPL41 RPL6 RPL8 RPLP0 RPS15 RPS16 RPS21 RPS23 RPS24 RPS25 RPS26 RPS28 RPS5 RRP1B RSAD1 RSAD2 RTL5 RUNDC3A RUVBL2 SAMD9 SARS1 SCARA3 SCG2 SCN11A SCN2A SCN5A SCUBE3 SDK1 SEL1L3 SEMA6D SERINC2 SERINC5 SERPINB1 SET SEZ6 SFRP1 SFXN4 SGIP1 SH3BP4 SH3RF1 SHMT2 SIL1 SIPA1L2 SIX3 SKIL SLC16A10 SLC16A12 SLC18A3 SLC22A1 SLC25A33 SLC25A39 SLC25A4 SLC25A5 SLC29A1 SLC29A2 SLC29A4 SLC31A2 SLC35D4 SLC37A4 SLC44A5 SLC4A8 SLC5A6 SLC6A15 SLC6A17 SLC6A6 SLC75A1 SMAD1 SMAD9 SMAGP SMARCD2 SMG6 SMPD4 SMPX SMS SNCAIP SNRNP200 SNRPA SNRPB2 SNRPE SNU13 SNX24 SNX7 SOAT1 SOCS5 SORBS2 SORL1 SOX12 SPATA7 SPATS2L SPIN1 SPRY1 SPRY2 SPTBN1 SPTBN2 SRM ST6GALNAC2 STAC STC2 STEAP3 STK10 STK32C STOML2 STON2 STRN SUMO3 SUSD5 SVEP1 SYN2 SYNPO2 SYNPR SYT2 SYT4 SYT9 SYTL4 TARBP1 TBC1D4 TBL1X TDRKH TEAD1 TERF2IP TES TESC TEX9 TFAP2B TGFB2 TGM2 THSD4 TIMM50 TJP1 TLCD3B TLE3 TLE5 TLN2 TMEM100 TMEM119 TMEM130 TMEM132C TMEM138 TMEM14A TMEM169 TMEM183A TMEM260 TMIE TMSB4X TMX4 TNC TNFAIP6 TNFRSF19 TNPO2 TNR TOMM20 TOMM70 TPI1 TPM1 TRAF7 TRIB2 TRIM17 TRIM67 TRIO TRMT112 TRMU TSC22D2 TSPAN15 TTLL12 TUB TUBA1B TUBA1C TUBB4B TWNK TXK TXNL4A TYK2 UBA52 UBAC1 UBE2G2 UBE2QL1 UBE2S UCP2 UGP2 UNC13B UNC5A UQCRC1 UQCRH VANGL1 VDAC1 VDAC2 VDAC3 VEZT VOPP1 VPS13D VPS26B VSNL1 VSTM2L WASF3 WDR3 WNK2 WNT10A WNT2B WNT3 WNT6 WRAP73 WTIP XAB2 XKR4 XPO5 XPO6 YPEL4 ZBED5 ZBTB42 ZDHHC1 ZDHHC22 ZDHHC9 ZHX2 ZMAT1 ZMIZ1 ZMYND19 ZNF121 ZNF146 ZNF385D ZNF598 ZNF692 ZNF827 ZPR1
Column: NIHMS1833565-supplement-6.xlsx-S5-1_diff_GE_by_diff-Unnamed_1
Caption: introns, similar to what we found in mHippoE-2 cells and HEK293T cells (Figure 5A; **Table S5**)

Genes (1023): ABCB1 ABCB4 ABCC3 ABL2 ABLIM1 ABLIM2 ACADVL ACBD5 ACMSD ACOT11 ACP1 ACSL1 ACTN4 ACTR3B ACYP2 ADAM19 ADAM30 ADAM8 ADAMTS1 ADAMTS3 ADAMTSL1 ADAP2 ADNP AGBL2 AHCYL2 AHDC1 AIF1L AIFM2 AK8 AKAP6 ALDH3B1 ANAPC5 ANK3 ANKMY1 ANKRD17 ANLN ANO9 ANP32A ANP32B ANP32E ANXA2 APEX1 APOL2 ARHGAP11A ARHGAP6 ARL15 ARMC9 ARR3 ARSA ASAP3 ASB18 ASB9 ASIC3 ASNS ASPM ATAD2 ATF7IP2 ATG16L1 ATG16L2 ATP1A1 ATP2B4 ATP8B1 ATP8B2 ATXN7L1 AUH AURKA AURKB AUTS2 B3GNT7 BAX BCAN BCAR3 BCAS3 BCL2 BCL9L BEX1 BGN BIRC5 BIRC6 BLM BMPER BMS1 BPHL BRCA1 BRCA2 BRI3BP BRPF3 BTBD19 BTBD9 BTF3L4 BTN3A2 BUB1 C18orf54 C3orf22 C5orf34 C6 C9orf40 CACNA2D3 CACNB2 CACNB3 CACYBP CALD1 CAMKMT CAND1 CARD14 CARMIL1 CBFB CBX3 CCDC102A CCDC102B CCDC138 CCDC148 CCDC150 CCDC154 CCDC188 CCDC200 CCDC40 CCDC68 CCL2 CCNA2 CCNB1 CCNB2 CCNF CCNL1 CCNY CCSAP CCT2 CCT5 CCT6A CCT8 CD151 CD276 CDC20 CDC25A CDC25C CDC42EP4 CDC6 CDC7 CDCA2 CDCA5 CDCA7 CDCA8 CDH13 CDK1 CDK2 CDK8 CDKN3 CDYL CEBPD CEBPG CEBPZ CELSR1 CEMIP CEMP1 CEND1 CENPE CENPF CENPH CENPI CENPK CENPN CENPU CENPW CEP152 CEP55 CEP78 CEP83 CEP85 CEP97 CFAP70 CGNL1 CHCHD6 CHD3 CHIC1 CHPF CHST11 CHST13 CHTOP CIP2A CKAP2 CKAP2L CKAP5 CKS2 CLSPN CLU CLYBL CMTM3 CNBP CNOT12 CNP CNRIP1 CNTNAP1 COL20A1 COL5A1 COL6A2 CORIN CORO2A COX5A CPNE8 CRACR2B CRADD CREBBP CSE1L CSF1 CST3 CSTPP1 CTPS1 CUBN CXXC4 CYB5R2 CYP2E1 CYP2U1 CYP2W1 CYSRT1 CYTH1 DARS2 DBF4 DCC DCLK1 DCLK3 DCLRE1C DDX10 DDX31 DEK DEPDC1 DEPDC1B DEPP1 DEPTOR DGLUCY DHFR DHX15 DIAPH2 DIMT1 DIP2C DLGAP5 DNA2 DNAH14 DOCK2 DOK7 DPH6 DRC11 DSCAML1 DSCC1 DTL DUOXA1 E2F2 E2F8 EBF1 EBP EDNRA EFEMP2 EHMT1 EIF1 EIF2AK1 EIF4EBP2 EIF4G3 ELAVL2 ELL2 ELP2 EMC6 ENDOV ENGASE ENKUR ENOSF1 EPHB4 EPS8L2 ERBB4 ESCO2 ESPL1 EXO1 EXOC4 EXOSC9 EXPH5 EXT1 EXTL3 EYS FAF1 FAM110A FAM169A FAM20B FANCB FANCD2 FANCD2OS FANCI FANCM FANK1 FARSB FBXL7 FBXO32 FBXO48 FBXO5 FBXW11 FBXW7 FCGRT FGFRL1 FGL1 FHIT FIGNL1 FILIP1 FKBP10 FKBP3 FKBP5 FKBP9 FLNA FLT1 FMN1 FMNL2 FOSB FOSL1 FOXM1 FOXO1 FREM3 FRMD5 FSIP2 FSTL1 FSTL3 FTCD G2E3 GAL3ST2 GAL3ST4 GALNS GALNT13 GARNL3 GART GAS2L1 GASK1B GDF6 GEMIN5 GEN1 GGH GINS1 GJC1 GLIS3 GLYATL2 GMNN GMPS GNAI2 GOLGA4 GOLT1A GPC1 GPC3 GPC4 GPHN GPR108 GPR158 GPR18 GPR19 GPX7 GRB14 GRIN2C GRM2 GRN GRPEL2 GTSE1 H1-2 H1-4 H1-5 H2AC11 H2AC13 H2AC18 H2AC21 H2AX H2AZ1 H2BC11 H2BC12 H2BC13 H2BC15 H2BC26 H2BC4 H3-3A H3C14 H4C3 H4C8 HADH HASPIN HAUS1 HAUS6 HAUS8 HCN1 HDAC2 HDDC2 HDGF HDGFL3 HEY1 HGF HGSNAT HINT1 HJURP HLF HMCES HMGB2 HMGB3 HMGN2 HMGN5 HMMR HNRNPA0 HNRNPA1L3 HNRNPA2B1 HNRNPD HNRNPDL HNRNPH1 HNRNPR HOXD8 HPS1 HRH1 HS1BP3 HS6ST3 HSD11B1 HSF2 HSP90AA1 HSPA12A HSPB7 HSPD1 HTR4 HTRA1 ICAM1 IDNK IDUA IFNK IGF1R IGF2BP3 IGSF11 IL1R1 ILF2 IMMT INAFM1 INCENP INPPL1 IPO5 IPO7 IQCH IQCN IQGAP2 IQGAP3 IQSEC2 ISG20 ISLR2 ITGA3 ITGA6 ITGAE IVNS1ABP JADE1 JADE2 JAM2 JOSD2 JPH2 KATNAL2 KAZN KCNAB1 KCNC4 KCNIP4 KCNK13 KCNMB2 KCNN3 KCNQ3 KHDRBS3 KIAA0319L KIAA1671 KIF11 KIF14 KIF15 KIF18A KIF18B KIF1C KIF20A KIF20B KIF23 KIF2C KIF4A KIT KITLG KLHL8 KMO KMT5A KNL1 KNSTRN KPNA2 KPNB1 LAMB2 LANCL3 LBR LDHB LGALS3BP LHFPL5 LIN9 LMBR1 LMNA LMNB1 LPGAT1 LRP10 LRRC17 LRRTM1 LSM4 LTBP2 LTBP3 LYNX1 MACROH2A1 MAD2L1 MAFB MAML2 MAMLD1 MAN1A1 MAN2B2 MAP2 MAP3K12 MAP3K6 MAPKAPK2 MAPRE1 MASTL MATN2 MB21D2 MBOAT7 MCM10 MCM2 MCM3 MCM4 MCM6 MEGF10 MELTF METRNL METTL8 MGAT4B MGME1 MGMT MGP MICALL2 MIOS MIS18A MIS18BP1 MITF MKI67 MLLT3 MLXIP MMS22L MND1 MOB3B MOCOS MOK MOV10L1 MPHOSPH9 MRE11 MRPL11 MRPL42 MSH6 MTFR2 MTHFD2 MTUS2 MUC19 MUC4 MYB MYBL2 MYC MYH7B MYLK MYO15B MYO18B MYO1C MYO1D MYO1F MYO3B MYOF NAA11 NACC2 NAE1 NAP1L1 NASP NBDY NCAPD3 NCAPG NCAPG2 NCAPH NCOA6 NDC80 NDUFAF2 NDUFAF5 NECTIN4 NEIL3 NEK1 NEK2 NEK8 NET1 NFYB NIBAN2 NID2 NIF3L1 NLRC3 NME7 NMU NNAT NOL10 NOL4 NOXA1 NPAS3 NPIPB6 NPM1 NPTX2 NRG1 NRG3 NSD3 NT5DC4 NTN1 NTNG2 NTRK2 NTRK3 NUAK1 NUBPL NUCB1 NUCKS1 NUCLEOLIN NUDT11 NUDT21 NUP133 NUP205 NUP35 NUP43 NUP50 NUSAP1 ODC1 OIP5 OLFML3 OMG ORC1 ORC6 OTULINL PAICS PAIP1 PAMR1 PAPOLG PAPPA2 PAPSS2 PAQR6 PARD3B PARK7 PARP1 PARP3 PARPBP PAXBP1 PBK PCCA PCDH12 PCK2 PCNA PDIA6 PDLIM5 PELI1 PGAP1 PGBD1 PGGHG PGRMC1 PHGDH PHLDB1 PHOX2B PHYKPL PIEZO1 PIMREG PJA1 PLA2G4C PLCB4 PLCD3 PLCE1 PLCL1 PLCXD3 PLD1 PLD3 PLEC PLEKHA4 PLEKHA6 PLK1 PLK4 PLPP4 PLTP PLXNB2 PLXND1 PM20D2 PMCH PMEL PNPLA2 PNPLA7 PNPT1 PODXL POLE3 POLQ POLR2G POMGNT1 POU2AF2 PPA1 PPAT PPEF1 PPIA PPL PPP1CC PPP1R13B PPP2R2B PPP2R3C PRC1 PRKAA2 PRKCA PRKCE PRKG1 PRKN PRPF38B PRPH PRR16 PRSS12 PRSS23 PSAT1 PSIP1 PSMA8 PSRC1 PTCHD1 PTGES3 PTK2B PTMA PTN PTP4A3 PTPRB PTPRE PTPRG PTPRJ PTPRK PTPRR PTTG1 PXDC1 PXN PYGO1 QNG1 QRICH2 QSER1 RAB27B RAB3B RAB3IL1 RABGAP1L RABL2B RACGAP1 RAD1 RAD18 RAD51 RAD51AP1 RAD51B RAN RAPGEF5 RASL11B RASSF4 RBBP4 RBCK1 RBM15 RBM45 RBM47 RCL1 RCN2 RELB REXO5 RFC1 RFC4 RFLNB RGS20 RHBDL1 RHOU RIF1 RIT2 RMI1 RMP64 RNASEH2A RND3 RNF13 RNF213 RNF224 RNF26 RNLS RPL7 RPS12 RPS24 RPS6KA4 RPS6KC1 RRAS RRM1 RRM2 RTKN2 RUMY4 RUSC1 S100P SAAL1 SACK1D SACK1G SCART1 SCFD2 SCG3 SCN9A SDC4 SDK1 SDK2 SEL1L3 SELENOI SEMA3B SEMA3C SEMA3D SEMA3F SEMA4A SEMA4F SEPHS1 SERPINF1 SERPINF2 SET SFXN1 SGK1 SGK2 SGO1 SGPP2 SGSH SH3TC2 SHCBP1 SHFL SHISA4 SIDT2 SINHCAF SIPA1L1 SKA1 SKA2 SKA3 SLC12A7 SLC12A9 SLC13A4 SLC16A6 SLC16A8 SLC22A25 SLC24A5 SLC25A26 SLC25A45 SLC26A11 SLC27A2 SLC27A6 SLC2A12 SLC2A2 SLC34A3 SLC38A4 SLC39A11 SLC4A2 SLC5A10 SLC5A9 SLC6A9 SLC7A1 SLC9A1 SLCO3A1 SLF1 SLIT2 SMARCA5 SMC1A SMC3 SMC4 SMS SMYD2 SMYD3 SNAP25 SND1 SNRPB2 SNRPE SNTB1 SNX29 SOX9 SP4 SPARC SPATA17 SPC24 SPICE1 SPIDR SPPL3 SQSTM1 SRP9 SRPK1 SRPK2 SRSF3 SSC4D SSC5D ST6GALNAC3 STAMBP STARD7 STARD8 STAT2 STIL STK32B STK36 STRN3 STX4 STX8 SUPT16H SUV39H2 SVEP1 SVIL TAF1 TAF3 TAF7L TAFA2 TAGAP TAGLN TARDBP TAS2R30 TBC1D22A TBX18 TCEA3 TCF7L2 TENT5C TEX10 TEX15 TEX29 TFAM TFEB THAP12 THBS2 THBS3 THBS4 TICRR TIMELESS TIRAP TLE3 TLN2 TMA7 TMCC3 TMED8 TMEM106C TMEM134 TMEM169 TMEM170B TMEM183A TMEM255B TMEM33 TMEM97 TMPO TMPRSS11A TMPRSS11D TMSB15A TNFAIP6 TNFRSF21 TNFRSF9 TNRC18 TNS2 TOM1L2 TOMM20 TOP2A TOPBP1 TP53INP2 TPBG TPM4 TPX2 TRA2B TRAPPC9 TRIB2 TRIM47 TRIP6 TROAP TRPM3 TSPAN13 TSPAN14 TSPAN5 TSPAN8 TTC21A TTC28 TTK TUBA1B TUBB4B TYMS UBA2 UBAC2 UBE2C UBE2E2 UBE2H UBE2T UBTD1 ULK4 UQCR10 URI1 USP1 USP44 USP46 VEGFB VRK2 VWC2L WDHD1 WDR27 WDR3 WDR35 WDR76 WDR82 WSCD2 WTIP XRCC2 XRCC6 YBX1 YWHAH ZBBX ZBTB42 ZBTB7B ZCCHC7 ZDHHC13 ZFAND3 ZFP82 ZGRF1 ZNF100 ZNF107 ZNF121 ZNF331 ZNF367 ZNF431 ZNF486 ZNF518B ZNF519 ZNF639 ZNF66 ZNF675 ZNF677 ZNF681 ZNF724 ZNF732 ZNF736 ZNF738 ZNF85 ZNF850 ZNF862 ZNF92 ZNRF1 ZSWIM6 ZSWIM8 ZWILCH ZWINT
Column: NIHMS1833565-supplement-6.xlsx-S5-2_diff_GE_by_genotype-Table_S5-2_Differentially_expressed_RNAs_in_untreated_and_differentiated_human_neuroblastoma_cells_SH-SY5Y_analysis_by_genotype
Caption: introns, similar to what we found in mHippoE-2 cells and HEK293T cells (Figure 5A; **Table S5**)

Genes (1022): ABCB1 ABCB4 ABCC3 ABL2 ABLIM1 ABLIM2 ACADVL ACBD5 ACMSD ACOT11 ACP1 ACSL1 ACTN4 ACTR3B ACYP2 ADAM19 ADAM30 ADAM8 ADAMTS1 ADAMTS3 ADAMTSL1 ADAP2 ADNP AGBL2 AHCYL2 AHDC1 AIF1L AIFM2 AK8 AKAP6 ALDH3B1 ANAPC5 ANK3 ANKMY1 ANKRD17 ANLN ANO9 ANP32A ANP32B ANP32E ANXA2 APEX1 APOL2 ARHGAP11A ARHGAP6 ARL15 ARMC9 ARR3 ARSA ASAP3 ASB18 ASB9 ASIC3 ASNS ASPM ATAD2 ATF7IP2 ATG16L1 ATG16L2 ATP1A1 ATP2B4 ATP8B1 ATP8B2 ATXN7L1 AUH AURKA AURKB AUTS2 B3GNT7 BAX BCAN BCAR3 BCAS3 BCL2 BCL9L BEX1 BGN BIRC5 BIRC6 BLM BMPER BMS1 BPHL BRCA1 BRCA2 BRI3BP BRPF3 BTBD19 BTBD9 BTF3L4 BTN3A2 BUB1 C18orf54 C3orf22 C5orf34 C6 C9orf40 CACNA2D3 CACNB2 CACNB3 CACYBP CALD1 CAMKMT CAND1 CARD14 CARMIL1 CBFB CBX3 CCDC102A CCDC102B CCDC138 CCDC148 CCDC150 CCDC154 CCDC188 CCDC200 CCDC40 CCDC68 CCL2 CCNA2 CCNB1 CCNB2 CCNF CCNL1 CCNY CCSAP CCT2 CCT5 CCT6A CCT8 CD151 CD276 CDC20 CDC25A CDC25C CDC42EP4 CDC6 CDC7 CDCA2 CDCA5 CDCA7 CDCA8 CDH13 CDK1 CDK2 CDK8 CDKN3 CDYL CEBPD CEBPG CEBPZ CELSR1 CEMIP CEMP1 CEND1 CENPE CENPF CENPH CENPI CENPK CENPN CENPU CENPW CEP152 CEP55 CEP78 CEP83 CEP85 CEP97 CFAP70 CGNL1 CHCHD6 CHD3 CHIC1 CHPF CHST11 CHST13 CHTOP CIP2A CKAP2 CKAP2L CKAP5 CKS2 CLSPN CLU CLYBL CMTM3 CNBP CNOT12 CNP CNRIP1 CNTNAP1 COL20A1 COL5A1 COL6A2 CORIN CORO2A COX5A CPNE8 CRACR2B CRADD CREBBP CSE1L CSF1 CST3 CSTPP1 CTPS1 CUBN CXXC4 CYB5R2 CYP2E1 CYP2U1 CYP2W1 CYSRT1 CYTH1 DARS2 DBF4 DCC DCLK1 DCLK3 DCLRE1C DDX10 DDX31 DEK DEPDC1 DEPDC1B DEPP1 DEPTOR DGLUCY DHFR DHX15 DIAPH2 DIMT1 DIP2C DLGAP5 DNA2 DNAH14 DOCK2 DOK7 DPH6 DRC11 DSCAML1 DSCC1 DTL DUOXA1 E2F2 E2F8 EBF1 EBP EDNRA EFEMP2 EHMT1 EIF1 EIF2AK1 EIF4EBP2 EIF4G3 ELAVL2 ELL2 ELP2 EMC6 ENDOV ENGASE ENKUR ENOSF1 EPHB4 EPS8L2 ERBB4 ESCO2 ESPL1 EXO1 EXOC4 EXOSC9 EXPH5 EXT1 EXTL3 EYS FAF1 FAM110A FAM169A FAM20B FANCB FANCD2 FANCD2OS FANCI FANCM FANK1 FARSB FBXL7 FBXO32 FBXO48 FBXO5 FBXW11 FBXW7 FCGRT FGFRL1 FGL1 FHIT FIGNL1 FILIP1 FKBP10 FKBP3 FKBP5 FKBP9 FLNA FLT1 FMN1 FMNL2 FOSB FOSL1 FOXM1 FOXO1 FREM3 FRMD5 FSIP2 FSTL1 FSTL3 FTCD G2E3 GAL3ST2 GAL3ST4 GALNS GALNT13 GARNL3 GART GAS2L1 GASK1B GDF6 GEMIN5 GEN1 GGH GINS1 GJC1 GLIS3 GLYATL2 GMNN GMPS GNAI2 GOLGA4 GOLT1A GPC1 GPC3 GPC4 GPHN GPR108 GPR158 GPR18 GPR19 GPX7 GRB14 GRIN2C GRM2 GRN GRPEL2 GTSE1 H1-2 H1-4 H1-5 H2AC11 H2AC13 H2AC21 H2AX H2AZ1 H2BC11 H2BC12 H2BC13 H2BC15 H2BC26 H2BC4 H3-3A H3C14 H4C3 H4C8 HADH HASPIN HAUS1 HAUS6 HAUS8 HCN1 HDAC2 HDDC2 HDGF HDGFL3 HEY1 HGF HGSNAT HINT1 HJURP HLF HMCES HMGB2 HMGB3 HMGN2 HMGN5 HMMR HNRNPA0 HNRNPA1L3 HNRNPA2B1 HNRNPD HNRNPDL HNRNPH1 HNRNPR HOXD8 HPS1 HRH1 HS1BP3 HS6ST3 HSD11B1 HSF2 HSP90AA1 HSPA12A HSPB7 HSPD1 HTR4 HTRA1 ICAM1 IDNK IDUA IFNK IGF1R IGF2BP3 IGSF11 IL1R1 ILF2 IMMT INAFM1 INCENP INPPL1 IPO5 IPO7 IQCH IQCN IQGAP2 IQGAP3 IQSEC2 ISG20 ISLR2 ITGA3 ITGA6 ITGAE IVNS1ABP JADE1 JADE2 JAM2 JOSD2 JPH2 KATNAL2 KAZN KCNAB1 KCNC4 KCNIP4 KCNK13 KCNMB2 KCNN3 KCNQ3 KHDRBS3 KIAA0319L KIAA1671 KIF11 KIF14 KIF15 KIF18A KIF18B KIF1C KIF20A KIF20B KIF23 KIF2C KIF4A KIT KITLG KLHL8 KMO KMT5A KNL1 KNSTRN KPNA2 KPNB1 LAMB2 LANCL3 LBR LDHB LGALS3BP LHFPL5 LIN9 LMBR1 LMNA LMNB1 LPGAT1 LRP10 LRRC17 LRRTM1 LSM4 LTBP2 LTBP3 LYNX1 MACROH2A1 MAD2L1 MAFB MAML2 MAMLD1 MAN1A1 MAN2B2 MAP2 MAP3K12 MAP3K6 MAPKAPK2 MAPRE1 MASTL MATN2 MB21D2 MBOAT7 MCM10 MCM2 MCM3 MCM4 MCM6 MEGF10 MELTF METRNL METTL8 MGAT4B MGME1 MGMT MGP MICALL2 MIOS MIS18A MIS18BP1 MITF MKI67 MLLT3 MLXIP MMS22L MND1 MOB3B MOCOS MOK MOV10L1 MPHOSPH9 MRE11 MRPL11 MRPL42 MSH6 MTFR2 MTHFD2 MTUS2 MUC19 MUC4 MYB MYBL2 MYC MYH7B MYLK MYO15B MYO18B MYO1C MYO1D MYO1F MYO3B MYOF NAA11 NACC2 NAE1 NAP1L1 NASP NBDY NCAPD3 NCAPG NCAPG2 NCAPH NCOA6 NDC80 NDUFAF2 NDUFAF5 NECTIN4 NEIL3 NEK1 NEK2 NEK8 NET1 NFYB NIBAN2 NID2 NIF3L1 NLRC3 NME7 NMU NNAT NOL10 NOL4 NOXA1 NPAS3 NPIPB6 NPM1 NPTX2 NRG1 NRG3 NSD3 NT5DC4 NTN1 NTNG2 NTRK2 NTRK3 NUAK1 NUBPL NUCB1 NUCKS1 NUCLEOLIN NUDT11 NUDT21 NUP133 NUP205 NUP35 NUP43 NUP50 NUSAP1 ODC1 OIP5 OLFML3 OMG ORC1 ORC6 OTULINL PAICS PAIP1 PAMR1 PAPOLG PAPPA2 PAPSS2 PAQR6 PARD3B PARK7 PARP1 PARP3 PARPBP PAXBP1 PBK PCCA PCDH12 PCK2 PCNA PDIA6 PDLIM5 PELI1 PGAP1 PGBD1 PGGHG PGRMC1 PHGDH PHLDB1 PHOX2B PHYKPL PIEZO1 PIMREG PJA1 PLA2G4C PLCB4 PLCD3 PLCE1 PLCL1 PLCXD3 PLD1 PLD3 PLEC PLEKHA4 PLEKHA6 PLK1 PLK4 PLPP4 PLTP PLXNB2 PLXND1 PM20D2 PMCH PMEL PNPLA2 PNPLA7 PNPT1 PODXL POLE3 POLQ POLR2G POMGNT1 POU2AF2 PPA1 PPAT PPEF1 PPIA PPL PPP1CC PPP1R13B PPP2R2B PPP2R3C PRC1 PRKAA2 PRKCA PRKCE PRKG1 PRKN PRPF38B PRPH PRR16 PRSS12 PRSS23 PSAT1 PSIP1 PSMA8 PSRC1 PTCHD1 PTGES3 PTK2B PTMA PTN PTP4A3 PTPRB PTPRE PTPRG PTPRJ PTPRK PTPRR PTTG1 PXDC1 PXN PYGO1 QNG1 QRICH2 QSER1 RAB27B RAB3B RAB3IL1 RABGAP1L RABL2B RACGAP1 RAD1 RAD18 RAD51 RAD51AP1 RAD51B RAN RAPGEF5 RASL11B RASSF4 RBBP4 RBCK1 RBM15 RBM45 RBM47 RCL1 RCN2 RELB REXO5 RFC1 RFC4 RFLNB RGS20 RHBDL1 RHOU RIF1 RIT2 RMI1 RMP64 RNASEH2A RND3 RNF13 RNF213 RNF224 RNF26 RNLS RPL7 RPS12 RPS24 RPS6KA4 RPS6KC1 RRAS RRM1 RRM2 RTKN2 RUMY4 RUSC1 S100P SAAL1 SACK1D SACK1G SCART1 SCFD2 SCG3 SCN9A SDC4 SDK1 SDK2 SEL1L3 SELENOI SEMA3B SEMA3C SEMA3D SEMA3F SEMA4A SEMA4F SEPHS1 SERPINF1 SERPINF2 SET SFXN1 SGK1 SGK2 SGO1 SGPP2 SGSH SH3TC2 SHCBP1 SHFL SHISA4 SIDT2 SINHCAF SIPA1L1 SKA1 SKA2 SKA3 SLC12A7 SLC12A9 SLC13A4 SLC16A6 SLC16A8 SLC22A25 SLC24A5 SLC25A26 SLC25A45 SLC26A11 SLC27A2 SLC27A6 SLC2A12 SLC2A2 SLC34A3 SLC38A4 SLC39A11 SLC4A2 SLC5A10 SLC5A9 SLC6A9 SLC7A1 SLC9A1 SLCO3A1 SLF1 SLIT2 SMARCA5 SMC1A SMC3 SMC4 SMS SMYD2 SMYD3 SNAP25 SND1 SNRPB2 SNRPE SNTB1 SNX29 SOX9 SP4 SPARC SPATA17 SPC24 SPICE1 SPIDR SPPL3 SQSTM1 SRP9 SRPK1 SRPK2 SRSF3 SSC4D SSC5D ST6GALNAC3 STAMBP STARD7 STARD8 STAT2 STIL STK32B STK36 STRN3 STX4 STX8 SUPT16H SUV39H2 SVEP1 SVIL TAF1 TAF3 TAF7L TAFA2 TAGAP TAGLN TARDBP TAS2R30 TBC1D22A TBX18 TCEA3 TCF7L2 TENT5C TEX10 TEX15 TEX29 TFAM TFEB THAP12 THBS2 THBS3 THBS4 TICRR TIMELESS TIRAP TLE3 TLN2 TMA7 TMCC3 TMED8 TMEM106C TMEM134 TMEM169 TMEM170B TMEM183A TMEM255B TMEM33 TMEM97 TMPO TMPRSS11A TMPRSS11D TMSB15A TNFAIP6 TNFRSF21 TNFRSF9 TNRC18 TNS2 TOM1L2 TOMM20 TOP2A TOPBP1 TP53INP2 TPBG TPM4 TPX2 TRA2B TRAPPC9 TRIB2 TRIM47 TRIP6 TROAP TRPM3 TSPAN13 TSPAN14 TSPAN5 TSPAN8 TTC21A TTC28 TTK TUBA1B TUBB4B TYMS UBA2 UBAC2 UBE2C UBE2E2 UBE2H UBE2T UBTD1 ULK4 UQCR10 URI1 USP1 USP44 USP46 VEGFB VRK2 VWC2L WDHD1 WDR27 WDR3 WDR35 WDR76 WDR82 WSCD2 WTIP XRCC2 XRCC6 YBX1 YWHAH ZBBX ZBTB42 ZBTB7B ZCCHC7 ZDHHC13 ZFAND3 ZFP82 ZGRF1 ZNF100 ZNF107 ZNF121 ZNF331 ZNF367 ZNF431 ZNF486 ZNF518B ZNF519 ZNF639 ZNF66 ZNF675 ZNF677 ZNF681 ZNF724 ZNF732 ZNF736 ZNF738 ZNF85 ZNF850 ZNF862 ZNF92 ZNRF1 ZSWIM6 ZSWIM8 ZWILCH ZWINT
Column: NIHMS1833565-supplement-6.xlsx-S5-2_diff_GE_by_genotype-Unnamed_1
Caption: introns, similar to what we found in mHippoE-2 cells and HEK293T cells (Figure 5A; **Table S5**)

Paper: PMC9472474 (part 1 of 3)
